Paper: PMC3547811
Gene lists read by software from the paper's tables and supplementary files (Rummagene). Names were converted to human gene symbols, whatever the organism studied; row order is not kept.

Column: 1752-0509-6-152-S3.xlsx-Sheet1-Additional_File_3_Lists_of_the_Core_Gene_Regulatory_Networks_GRNs_Up-regulated_by_Torcetrapib
Caption: controller of gene regulation associated with torcetrapib. Totally, the largest three principal modules (Figure **3**)  Additional file 3List of the core gene regulatory networks (GRNs) up-regulated by torcetrapib  Click here for file
Genes (37): INPP5D, NCK1, EZR, FRS2, IRS1, MAPK8, GRB2, CRKL, RHOA, CFLAR, CASP10, CBL, PTK2B, CASP2, SMARCA4, ERBB2, SKI, STAT5B, TNFRSF10B, SHC1, SOCS1, PDGFRB, SMURF1, FADD, SRC, STAT5A, ASAP1, FASLG, RB1, FAS, ABI1, SOS1, ABL1, SNX1, GRB10, BID, CD19

Column: 1752-0509-6-152-S3.xlsx-Sheet1-Unnamed_1
Genes (48): SMAD5, CDH1, NEDD9, INPP5D, JUN, CBLB, RASA1, NCOA2, PDGFRA, SMAD1, EPOR, CTNND1, FYN, HIF1A, CSF2RB, CDK7, LEF1, DAXX, JAK1, RUNX2, TGFBR2, STRAP, HIP1, RAP1A, GAB2, PTPRC, ETS1, JAK2, CFLAR, APP, CCNA2, ZAP70, TP73, INSR, DEDD, CRK, PTPN12, KDR, SOCS3, CDC25C, RUNX1, KIT, RAPGEF1, CSK, APAF1, CEBPA, LCP2, PXN

Column: 1752-0509-6-152-S3.xlsx-Sheet1-Unnamed_2
Genes (43): NFYA, EXOSC5, SYK, MYF5, F5, HNRNPK, DOCK1, MTREX, PPARD, EXOSC4, IRF3, EXOSC2, NCOA3, PROS1, TRAF1, BLNK, APC, SP1, CTBP2, AXL, PRKD1, EXOSC8, EXOSC9, JUND, F2, IKBKB, NCK2, F8, EXOSC6, TNFRSF1A, GSK3B, FAF1, DIS3, RAN, DDIT3, PROC, CSNK2A1, PSEN1, SRY, PTPN1, AXIN2, EXOSC7, SIT1

Column: 1752-0509-6-152-S1.xlsx-SAM_Output-Unnamed_1
Caption: Totally, 388 differentially expressed genes were identified by SAM (Additional file **1**)  Additional file 1List of significant over-expressed genes by Significance Analysis of Microarray (SAM)  Click here for file
Genes (315): TBL1XR1, GOLGA2, OTUD4, RAB3B, ITCH, SLC2A3, PIP4K2B, PRRC2C, ZNF277, BOD1L1, SPRED1, TACC1, PURB, BDNF, ZNF641, SETX, DCTN5, UPF1, PMAIP1, AKT3, CCSAP, ID4, TP53BP1, NFIL3, RIF1, HAPSTR1, CTH, AASDHPPT, APPL1, PLD6, CIMIP2B, PTPN2, SLC39A6, NUP62CL, METTL16, ELF1, FBXO28, SLC30A4, CCSER2, RSL24D1, CXADR, LINS1, SEL1L, PDE4D, CCDC88A, ARL5B, NAB2, SPRY2, CYREN, CLN5, CAMK2D, HFE, ANXA1, ATF3, STS, TRIM2, IFI16, APBB2, KLF7, IGF2BP3, SGCB, TGOLN2, SART3, RGS2, RBBP6, CHML, HACD2, PER2, ATXN7L3B, ZNF616, ANKRD11, SINHCAF, PALLD, PLK2, ANK3, M6PR, FANCM, PTP4A1, NR4A2, C11orf96, EGLN1, TPR, TCAF1, PAPOLG, NCOA3, RHOB, USP49, SMC3, ZNF740, POC1B, CPEB4, FSD1L, NFATC2IP, PAQR9, SREK1, CSRNP1, REL, MYOT, IWS1, TOB1, ATG12, GNG12, PSMD7, IRGQ, PPFIBP1, EHBP1, ORMDL3, ITPR2, ATRX, CBL, KLF2, TGFBR2, CD55, KLF6, ANGPT1, NAA15, CSRNP3, CD47, ECE1, TFRC, SMARCC1, SNX13, RAD21, TIPARP, ARID4B, TNPO2, ZC3H7A, PRICKLE1, WSB1, SAV1, KLHDC10, ARG2, GCNA, EXOSC6, CYCS, USP42, FKBP10, ZNF436, HSPH1, ASAH2B, EPPK1, MBNL2, UEVLD, UBA6, GEM, PCYT1A, THUMPD3, SIK1, PLEKHA2, ZNF836, JUN, KMT2A, MAP3K2, PATL1, CCN1, OGFRL1, SEPTIN11, PPIA, PTAR1, RBBP9, SOCS1, SAMD8, TASP1, CHD4, NR4A3, HIPK2, CNST, DBT, EID1, RSRC1, PHACTR2, CASK, INO80D, CEP89, ZFR, ILF3, TWF1, ATP2A2, CDK6, KITLG, SZRD1, DCAF16, VPS13C, NR4A1, S1PR3, SMC1A, ARHGAP29, FOS, UBE2W, MKLN1, TPP2, SCAF11, PRKACB, AMOTL1, PVR, ZFP36L2, PHC3, TNFRSF12A, ZBTB21, DNAJB14, SNAPC1, LRP12, PDE4B, CHD9, HEATR1, IL13RA1, AHCTF1, WARS2, RNF19A, ZNF587, SLC25A13, HAUS2, TTC3, TMEM165, MITF, EP400, TGFB2, RNF13, FBXL4, CACUL1, JAK1, SSR3, MYO6, NFE2L2, USP4, PCM1, HECTD1, LPCAT2, NF2, RNF152, TCF4, AKT2, BTG2, DST, LIMA1, ZNF331, UBXN4, SIKE1, JUNB, NFKBIZ, EDRF1, PDLIM5, AGPAT3, ERC1, FOSL2, GADD45A, TRIB1, STK4, ING3, DUSP1, ITPRID2, PTPN14, AMMECR1, GIT2, NPEPPS, DYNC1H1, TLE4, FZD10, ZNF800, TRIM23, TOP3A, RBFOX2, DNAJC13, HTATSF1, C5orf24, ZNF655, DUSP16, AKIRIN1, MEF2A, CREM, CNOT6L, CDK14, INHBA, FLRT2, H1-3, PMS2, SCAI, MRAS, BRCC3, IL6ST, CSNK1G1, LONRF2, MAP4, LARS1, FGF9, SLAIN2, TENT5A, TUT7, RUNDC1, ODF2L, GOLIM4, LSM14B, LZIC, FAM114A1, PGM2L1, PYGO1, STON2, CALD1, RBM39, PDK4, KLHL24, SVIP, GLIPR1, PDP1, EXD2, AP3D1, AFF2, EIF4G1, TPM4, PRELID3B, DNAJC12, BICD2, RAB5C, ZNF704, DCAF7
